Source: Rummagene, which extracts columns of genes from supplementary tables. Genes are given as human symbols even where the study used another organism, and not in the table's order.

Genes (172): AAK1 ACVR1B AKT1 AKT3 ATM AURKB BCKDK BMP2K BMPR1A BRAF BTK CASK CDC42BPG CDK10 CDK12 CDK14 CDK17 CDK18 CDK2 CDK4 CDK5 CDK6 CDK7 CDK9 CHEK1 CHEK2 CIT CLK2 COQ8A CSK CSNK1A1 CSNK1G2 DCLK1 DCLK3 EGFR EIF2AK2 EIF2AK3 EIF2AK4 FASTK FER FES FGFR1 GAK GCK GK GRK2 GRK3 GRK5 GRK6 GSK3A GSK3B IGF1R ILK INSR IRAK1 IRAK4 ITK JAK1 LATS1 LCK LIMK2 LYN MAP2K2 MAP2K3 MAP2K4 MAP2K5 MAP2K6 MAP3K1 MAP3K11 MAP3K2 MAP3K20 MAP3K21 MAP3K3 MAP3K4 MAP3K5 MAP3K6 MAP4K1 MAP4K5 MAPK8 MAPKAPK2 MAPKAPK3 MARK2 MARK3 MARK4 MAST3 MASTL MELK MERTK MET MLKL MST1 MST1R MTOR MYLK MYT1 NEK1 NEK2 NEK4 NEK5 NEK7 NEK8 NEK9 NPR1 OSR1 PAK2 PASK PBK PDK1 PI4K2A PI4K2B PI4KA PI4KB PIK3C2A PIK3CD PIKFYVE PIP4K2A PIP4K2B PIP4K2C PIP5K1A PIP5K1C PKD1 PKD2 PKN1 PKN2 PLK1 PRKAA1 PRKACG PRKDC PRKX PTK2 PTK2B RAF1 RIOK1 RIPK1 RIPK3 ROCK2 RPS6KA2 RPS6KA3 RPS6KA4 RPS6KA5 RPS6KA6 RPS6KC1 SCYL1 SGK1 SGK3 SLK SMG1 SNRK SRC SRPK1 SRPK2 STK10 STK11 STK24 STK25 STK26 STK3 STK32C STK35 STK38L SYK TAOK2 TLK1 TLK2 TP53RK TSSK4 TTBK2 TTN TYRO3 ULK3 VRK1 ZAP70
Column: pr500919w_si_002.xls-Table_S1-Kinase_Name
Caption: pr500919w_si_002.xls

Genes (124): AAK1 ACVR1 ACVR1B ACVR1C AKT1 AKT2 AKT3 AURKB AURKC BLK BMPR1A BRAF BRD2 BRD3 BRD4 CDK12 CDK16 CDK17 CDK18 CDK2 CDK4 CDK5 CDK7 CDK8 CDK9 CHEK1 CHEK2 CIT CSK CSNK1G2 EIF2AK2 FYN GAK GCK GRK2 GRK3 GSK3A GSK3B ILK IRAK4 JAK1 LCK LIMK2 MAP2K1 MAP2K2 MAP2K3 MAP2K4 MAP2K5 MAP2K6 MAP3K1 MAP3K11 MAP3K2 MAP3K3 MAP3K5 MAP3K6 MAP3K7 MAP4K5 MAPK10 MAPK8 MAPK9 MAPKAPK2 MAPKAPK3 MARK2 MARK3 MARK4 MAST3 MASTL MELK MINK1 MLKL MST1 NEK1 NEK2 NEK4 NEK5 NEK6 NEK7 NEK9 NPR1 NPR2 OSR1 PAK2 PAK3 PASK PDK1 PKD1 PKN1 PRKAA1 PRKAA2 PRKACG PRKDC PRKX PTK2 RIOK1 RIPK1 RPS6KA1 RPS6KA2 RPS6KA3 RPS6KA4 RPS6KA5 RPS6KB2 RPS6KC1 SGK1 SGK3 SLK SNRK SRC SRPK1 STK10 STK11 STK24 STK25 STK26 STK3 STK32C STK35 STK38L SYK TAOK2 TBK1 TP53RK TTBK2 TTN ULK3
Column: pr500919w_si_003.xls-Peptide-Unnamed_3
Caption: pr500919w_si_003.xls

Genes (28): ACVR1 AKT1 AKT2 BLK BRD2 CDK16 FYN GRK2 MAP2K1 MAP3K2 MAP3K7 MAPK10 MAPKAPK2 MARK2 MARK3 NEK6 NPR1 OSR1 PAK2 PRKAA1 PRKAG1 PRKX RPS6KA2 RPS6KA4 SGK1 SRC STK26 STK3
Column: pr500919w_si_003.xls-Peptide-Unnamed_13
Caption: pr500919w_si_003.xls

Genes (32): ACVR1B AKT2 AKT3 AURKB BRD3 CDK18 CDK8 CSK FYN GRK3 MAP2K2 MAP3K3 MAP3K5 MAPK8 MAPKAPK3 MARK3 MARK4 MINK1 MST1 NEK7 NPR2 PAK3 PRKAA2 PRKAG2 RPS6KA1 RPS6KA5 RPS6KB2 SGK3 SRC STK24 STK25 TBK1
Column: pr500919w_si_003.xls-Peptide-Unnamed_14
Caption: pr500919w_si_003.xls

Genes (9): ACVR1C AKT3 AURKC BRD4 MAP3K6 MAPK9 MARK4 RPS6KA3 SRC
Column: pr500919w_si_003.xls-Peptide-Unnamed_15
Caption: pr500919w_si_003.xls

Genes (78): AAK1 AKT1 AKT2 AURKB BRAF CDK12 CDK17 CDK2 CDK4 CDK5 CDK7 CDK9 CHEK1 CHEK2 CIT CSNK1G2 EIF2AK2 GAK GCK GRK2 GSK3A GSK3B ILK IRAK4 JAK1 LCK LIMK2 MAP2K3 MAP2K4 MAP2K5 MAP2K6 MAP3K1 MAP3K11 MAP3K6 MAP4K5 MAPKAPK2 MARK4 MAST3 MASTL MELK MLKL MST1 NEK1 NEK2 NEK4 NEK5 NEK9 OSR1 PASK PDK1 PKD1 PKN1 PRKAA1 PRKACG PRKDC PTK2 RIOK1 RIPK1 RPS6KA2 RPS6KA3 RPS6KA5 RPS6KC1 SLK SNRK SRPK1 STK10 STK11 STK26 STK3 STK32C STK35 STK38L SYK TAOK2 TP53RK TTBK2 TTN ULK3
Column: pr500919w_si_003.xls-Qunatified_Protein-Kinome_Name; pr500919w_si_004.xls-Quant_Data_from_Unique_peptides-Unnamed_2
Caption: pr500919w_si_003.xls

Genes (47): ACVR1 ACVR1B ACVR1C AKT3 AURKC BLK BMPR1A BRD2 BRD3 BRD4 CDK16 CDK18 CDK8 CSK FYN GRK3 MAP2K1 MAP2K2 MAP3K2 MAP3K3 MAP3K5 MAP3K7 MAPK10 MAPK8 MAPK9 MAPKAPK3 MARK2 MARK3 MINK1 NEK6 NEK7 NPR1 NPR2 PAK2 PAK3 PRKAA2 PRKX RPS6KA1 RPS6KA4 RPS6KB2 SGK1 SGK3 SRC STK24 STK25 STK3 TBK1
Column: pr500919w_si_003.xls-Identified_Protein-Kinome_Name; pr500919w_si_004.xls-Quant_Data_from_Consv_d_peptide-Kinome_Name
Caption: pr500919w_si_003.xls

Paper: PMC4286165
